Source: Rummagene, which extracts columns of genes from supplementary tables. Genes are given as human symbols even where the study used another organism, and not in the table's order.

Genes (5): GRIN2D HRH2 IPO13 PAGE2B RIN3
Column: 41398_2020_Article_1079.nxml--Gene_name
Caption: to other positive antigens. The data for those six samples is summarized in Fig. **3**  The table shows the gene name and the amino acid sequence of the protein fragments with reactivity in the brain tissueHRH2IPO13GRIN2DRIN3PAGE2B

Paper: PMC7676257
